Paper: PMC8403716
Gene lists read by software from the paper's tables and supplementary files (Rummagene). Names were converted to human gene symbols, whatever the organism studied; row order is not kept.

Column: mmc2.xlsx-Sheet1-Table2_Differential_genes_between_AFPhigh_and_AFPlow_HCC
Caption: AFP levels exhibited a similar increase in AFP expression in HCC tissues (Figure 3A; **Table S2**)  Table S2. Differential genes between AFPhigh and AFPlow HCC
Genes (663): ABCA8 ABCA9 ABCB11 ABCB4 ABCG2 ABRACL ABTB3 ACADL ACKR1 ACMSD ACSL4 ACSM1 ADAMTS1 ADAMTS6 ADGRG2 ADH1B ADH1C ADIRF ADM ADORA3 ADRA1A ADRA1B ADRA2C ADTRP AFP AK8 AKAP12 AKR7A3 AKT3 ALDH1A3 ALDH1B1 ALDH3A1 ALDOB ALPL AMY1C ANGPTL4 ANGPTL6 ANKRD29 ANKRD35 ANKRD37 ANKS6 ANLN APOA1 APOBEC2 APOM AQP9 AR ARID3A ARPP21 ARRDC4 ASCL1 ASNS ASPDH ASPM ASPNAT ATAD2 ATOH8 ATP6V1B1 B4GALNT1 B4GALNT4 BAAT BAMBI BARX1 BBOX1 BCAS1 BCO2 BCORL1 BDKRB1 BDKRB2 BEND3 BEX2 BEX4 BICC1 BIRC3 BMF BUB1B C19orf18 C1QTNF1 C1orf210 C2orf15 C2orf72 C3orf80 C4BPA C5AR1 C5orf34 C6 C7 C8A C9orf72 CA2 CARD14 CATSPERB CBR3 CCDC134 CCDC196 CCDC71L CCNB1 CCNB2 CCNJ CD24 CD55 CDA CDC25C CDC42BPG CDCA5 CDCA7 CDH16 CDH18 CDK1 CDKN1A CDT1 CEBPA CENPA CENPK CENPM CEP15 CES1 CES2 CES5A CFAP144 CFAP43 CFAP91 CGREF1 CHD7 CHRDL1 CHST10 CHST4 CIBAR1 CKAP2L CKMT1A CLDN2 CLEC3B CLEC4M CLGN CMBL CNDP1 CNNM1 COCH COL2A1 COL5A3 COLEC10 CPA6 CPXM2 CRYBG2 CRYM CSRNP3 CT45A1 CT45A5 CTH CTNND2 CTSG CTSV CTTNBP2 CUX2 CUZD1 CXCL17 CXXC4 CYB561 CYP17A1 CYP1B1 CYP2A13 CYP2A6 CYP2A7 CYP2B6 CYP2C8 CYP8B1 DACT2 DAO DBN1 DCDC2 DCN DDR1 DEFB1 DEPDC1B DHODH DHRS2 DIRAS3 DKK1 DLG2 DLG3 DLK1 DLL1 DLX4 DMKN DMRTA1 DNASE1L3 DQX1 DRC11 DSCAML1 DUSP1 DUSP9 DYDC2 DYRK3 ECHDC3 EGF ELOVL2 ENO3 ENPEP ENPP3 EPCAM ERICH3 ERVMER34-1 ETNPPL ETV4 EVC EVC2 EVPLL EXPH5 F9 FADS2 FAM107A FAM167A FAM241B FAM24B FAM3B FAS FBLL1 FBXO2 FCAMR FCN3 FGF14 FGF2 FGFR3 FGFR4 FGGY FIGN FMO2 FNDC4 FNDC5 FOLR1 FOS FOSB FOSL2 FOXA3 FOXM1 FRAS1 FRRS1L FXYD2 G0S2 GADD45B GADD45G GAL3ST1 GALNT8 GAS1 GAS6 GBA3 GBP7 GCKR GDPD3 GHR GLRB GLYAT GLYATL1 GMPR GNG4 GPC1 GPC3 GPC5 GPER1 GPM6A GRAMD4 GRIA3 GSN GSTA3 GSTO2 GSTT1 GTSE1 HAO2 HBA1 HBA2 HBB HBD HDX HELLS HIC2 HJURP HLX HMGA2 HMGCR HOMER1 HOMER2 HOXA10 HOXC9 HPDL HPX HS6ST2 HSD11B1 HSD17B13 HSD3B1 HSF2BP HSPA4L HTRA1 IDO2 IFITM10 IGF1 IGF2 IGF2BP1 IGF2BP2 IGSF1 IL22RA1 IL32 IL33 IL36G IL6 INAVA INHBA INMT INSIG1 ISX ITGB3 ITPKA KAZALD1 KCNJ6 KCNK1 KIF11 KIF15 KIF18A KIF18B KIF20A KIF20B KIF4A KIF5C KIF6 KIFC1 KLHDC8A KRABD3 KRTDAP LAMB3 LAPTM4B LEF1 LEFTY1 LGALS7 LIMCH1 LIPC LMLN LRP2 LRRC1 LRRC19 LTF LYPD6 LYVE1 MACROH2A2 MAGEA10 MAGED4B MAL2 MAP7 MAPK13 MAPRE3 MARCKSL1 MB MCCD1 MDK ME3 MEP1A METRN MEX3A MFAP2 MFSD2A MICAL2 MKI67 MLPH MME MMP11 MMP19 MOGAT1 MOGAT2 MRO MROH2A MT1B MUSTN1 MYOM2 MYRIP MYT1 NALF2 NAMPT NANOS1 NAP1L5 NAT14 NAT2 NBEA NEK2 NEURL3 NFYA NIM1K NOCT NPNT NPR3 NPW NR1I2 NR4A2 NR4A3 NREP NRG1 NRXN2 NSUN7 NT5DC2 NYNRIN OASL OCA2 OCIAD2 OIP5 OLFM1 OLIG3 OVGP1 PACSIN1 PALM3 PAPSS2 PAQR9 PCK1 PCOLCE2 PDE6A PDE9A PDK4 PDZK1IP1 PEG10 PEG3 PFKFB1 PGAM2 PGBD1 PHLDA3 PHYHIPL PIERCE1 PIF1 PIGR PIMREG PITPNM2 PKHD1L1 PLA2G1B PLA2G4C PLAAT2 PLAAT5 PLAG1 PLCH1 PLEKHB1 PLEKHG4 PLK1 PNCK PNMA3 PODXL2 POTED POTEG POU2AF3 PPP1R9A PPP2R2B PRAME PRAMEF10 PRAMEF8 PRR15L PSD3 PTCHD1 PTGDR2 PTGR1 PTGS2 PYCR1 RAD51AP1 RAMP3 RASD1 RASGEF1B RASSF6 RDH16 REEP2 REEP6 RETREG1 RFX6 RGS16 RHEX RHOBTB1 RHOXF2B RND2 RNF43 ROPN1 ROPN1B ROR2 RORC RTKN2 S100A12 S100A16 SAA1 SAA2 SALL2 SALL4 SAMD13 SAPCD2 SCD SCNN1A SDS SEC24D SELE SEMA4G SEMA5A SERPINA10 SERPINI1 SGCE SGMS2 SHISA3 SHMT1 SKA1 SKA3 SKIDA1 SLC10A1 SLC12A1 SLC1A1 SLC22A1 SLC22A11 SLC22A4 SLC22A9 SLC25A21 SLC25A37 SLC27A2 SLC28A1 SLC29A4 SLC31A2 SLC39A5 SLC39A8 SLC41A2 SLC44A3 SLC45A4 SLC46A3 SLC4A4 SLC51A SLC5A9 SLC67A1 SLC6A11 SLC6A13 SLC6A14 SLC7A10 SLC7A2 SNAP25 SNORC SNTG1 SOAT2 SOBP SOCS1 SOCS2 SOCS3 SORCS3 SOX4 SOX9 SPATA6L SPC25 SPHK1 SPINK4 SPTSSA SQLE SRARP SRD5A1 SRD5A2 SRSF12 SSTR2 SSUH2 ST3GAL6 STAB2 STARD5 STEAP3 STEAP4 STK26 STOX1 SULT1B1 SULT1C4 SULT2A1 SV2C SYNGR1 SYP SYT15 SYT7 SYT8 SYTL4 SYTL5 TAFA4 TAT TCAF2 TEK TET1 THBS4 TICRR TIGD2 TLL2 TLN2 TMC7 TMED3 TMEM100 TMEM169 TMEM200B TMEM238L TMEM45A TMEM92 TMOD1 TNC TNFRSF11B TNFSF15 TNNC1 TPRG1 TPSAB1 TPTE TRAM1L1 TREML1 TRIM17 TRIM2 TRIM59 TRNP1 TROAP TRPC1 TRPC3 TSC22D3 TSKU TSLP TSPAN11 TTC9 TTK TTLL4 UBE2C UBE2QL1 UBXN10 UGT1A6 UGT2B15 UGT2B17 UGT2B28 UGT2B7 UGT3A1 UPB1 UPK3A USP43 VIL1 VMO1 WNK2 WNT2 WSCD1 XAGE2 XDH XKR3 XRCC2 ZFP82 ZFTA ZFYVE28 ZIM2 ZKSCAN7 ZNF14 ZNF239 ZNF28 ZNF280A ZNF285 ZNF300 ZNF320 ZNF331 ZNF334 ZNF382 ZNF501 ZNF528 ZNF568 ZNF572 ZNF577 ZNF594 ZNF610 ZNF611 ZNF660 ZNF682 ZNF695 ZNF71 ZNF711 ZNF829 ZNF83 ZNF93 ZSCAN18
